Paper: PMC12056290
Source: Rummagene, which extracts columns of genes from supplementary tables. Genes are given as human symbols even where the study used another organism, and not in the table's order.

Column: in-25-e5-s002.xls-in-25-e5-s002-Supplementary_Table_2_Primer_sequence_information
Genes (5): IL18 CCL2 CHI3L1 CASP1 MMP3

Column: in-25-e5-s003.xls-in-25-e5-s003-Unnamed_1
Genes (36): IL21R CLIC5 NPL RRM2 SEMA3E COL3A1 PLA2G7 PI15 CXCL9 POSTN SPP1 RPS24 LBP TOP2A ADAM12 BIRC3 CCL5 NR4A3 ITGAL PLP1 NR4A1 PLEKHA6 CXCR4 IL7R MYOC IL17D MMP13 KCNAB1 CTSZ SORBS2 MMP3 CCR7 EVI2A CAP2 SORBS1 GHR
